Paper: PMC9890133
Source: Rummagene, which extracts columns of genes from supplementary tables. Genes are given as human symbols even where the study used another organism, and not in the table's order.

Column: mcr-22-0509_supplementary_table_4_suppst4.docx-0-Gene_symbol
Caption: KD of iNOS regulated gene expressions of selected stem-cell markers in CRC cells  Click here for additional data file
Genes (10): ALCAM, ALDH1A1, DPP4, HOPX, LGR5, MSI1, POU5F1, SLC14A1, SOX2, VAV3

Column: mcr-22-0509_supplementary_table_3_suppst3.docx-0-Gene_symbol
Caption: KD of iNOS regulated gene expressions of selected EMT markers  Click here for additional data file
Genes (46): ALX1, CDH1, CDH10, CDH11, CDH12, CDH13, CDH18, CDH2, CDH7, CLDN19, CLDN3, CLDN4, COL12A1, COL14A1, COL19A1, COL24A1, COL25A1, COL2A1, COL3A1, COL4A1, COL4A5, COL4A6, COL5A2, CTNNA1, FOXC1, GATA4, GATA6, GSC, ID1, JUP, KLF8, KRT18, KRT20, KRT23, KRT7, KRT8, MMP16, SIX1, SNAI1, SNAI2, TCF4, TUSC3, TWIST1, TWIST2, ZEB1, ZEB2
